Source: Rummagene, which extracts columns of genes from supplementary tables. Genes are given as human symbols even where the study used another organism, and not in the table's order.

Genes (10): PPARGC1A PLA2G4B MAPK8 NFKB1 MAPK14 AKT3 RB1 ALDOA PTK2 FBP1
Column: ijms-24-14732.nxml--Circuit_Effector_Node
Caption: generally dysregulated in sarcoma, there are also pathways specifically dysregulated in each sarcoma subtype (**Table 5**)  Uniquely dysregulated pathways by each specific sarcoma subtypeSMOPCK1PRKACAGJA1 TJP1ABCC8KLRC4-KLRK1CASP8D-myo-Inositol 1,4,5-trisphosphateACTB ARPC5ACTN4VCLAKT3PLA2G4BCAMK2ARYR1CCND1CBLCMYCCPT1CGYS1PKMCDKN1AGRIA1PRKCAIRS1BADCASP9PTGS2STAT1C3JUNPLD1ORAI1

Genes (30): ORAI1 CASP9 SMO PRKCA PTGS2 MYC CAMK2A CCND1 IRS1 PLA2G4B PRKACA C3 VCL RYR1 PCK1 CASP8 JUN PLD1 CBLC STAT1 CPT1C GYS1 GRIA1 CDKN1A AKT3 PKM BAD ABCC8 KLRC4-KLRK1 ACTN4
Column: ijms-24-14732.nxml--Circuit_Effector

Paper: PMC10572617
